Paper: PMC12022051 (part 3 of 3)
Gene lists read by software from the paper's tables and supplementary files (Rummagene). Names were converted to human gene symbols, whatever the organism studied; row order is not kept.

Column: 41389_2025_557_MOESM7_ESM.xlsx-Up_1_25fold_p_0_05-Unnamed_1
Genes (923): PROCR, OCA2, HS6ST1, NHSL3, FRMPD3, GALNT12, JAZF1, KCNA4, DGKG, KCNK3, RUSC2, EHHADH, MCHR1, GSTM4, MGLL, ARHGDIB, SLITRK3, ADAMTS14, RETSAT, NPR2, CFAP300, HFM1, HR, ARSD, TP53INP1, SRCIN1, ACE, PFKFB2, SHC4, PLEKHA6, ARHGEF10L, KLHL3, TESMIN, WASHC3, CCDC171, NSG1, SORBS2, CACNA2D2, IL1RAP, CDKL1, ARRB1, SLC44A3, TNFRSF1A, SPA17, FBLN2, ARHGAP44, TMEM169, PCBP3, ARHGEF25, GRIK5, ACOX3, METTL23, MAGI2, TRIM2, RUNDC3A, AIG1, ZNF75D, NAALAD2, B3GLCT, ZCCHC24, IL13RA1, UNC5C, FAM163B, TMT1A, DNM3, C5, CDK18, CHRNA3, SYT9, P4HA2, LDAF1, P2RX3, DRAXIN, TSPAN9, PAK5, TMBIM4, HHAT, KRCC1, TANGO2, SCN5A, RORA, TMEM143, ELAC1, PCDHB13, VCL, CASZ1, PARD3B, KCNC3, SHD, L1CAM, TMEM185A, WNT5B, SLC4A8, ATP13A2, KRABD5, ABHD14B, MEGF11, SEMA4G, MOCS1, CCM2L, TMEM182, KLHL14, MXD4, TPMT, C15orf62, CABLES2, KLLN, CYRIA, COL6A6, NDRG4, LYSMD3, TRAPPC9, BTD, PRR36, ZDHHC4, SEC14L2, APOL2, TRIL, PDZD2, KCTD7, FYCO1, TMC6, SVOP, AHI1, ALDH1A3, TMEM119, TUNAR, OSTM1, DLK1, ABTB3, BMAL1, SENP8, ADAMTS8, PTPRU, SCUBE1, DIRAS3, TRANK1, MATN2, APOLD1, SELENBP1, MMP11, TMCC2, AHRR, BTN3A1, CD101, C3orf18, IRAK4, CHURC1, LDB3, NKD1, DELE1, MMD2, CELF3, RAB27B, GSTM2, CABYR, SLC6A2, FERMT1, COL14A1, HMGCLL1, SLC41A2, GRM1, GRK5, PMEL, GALNT10, GRINA, FRMPD1, PNMA8A, TMCC3, SH3BGR, MAPKBP1, PRUNE2, GRM4, UQCR10, MAN2A2, FRMD3, CARF, PAK3, EFR3A, CACNA1C, ADGRG1, IRF2BPL, LOXL4, DNER, PCDHGA4, LRRN2, SYTL3, PIK3AP1, SLC12A6, LRRC2, GRIN3A, ETFRF1, CHRNA5, MAST4, MAPK4, TRIM4, TMEFF2, ZNF517, ITGB3, ZDHHC22, CAMK1, TGFA, FAM86B1, ATP2B4, RND2, B3GNT9, STARD13, ARSG, MYT1, DUSP6, ZNF563, PRKN, CLCN4, MARVELD1, TCP11L2, ORAI2, SERPING1, C1QL4, BTG2, ITGA2, PNPLA8, COL6A2, TMC7, POLR3GL, NEDD9, RASL11A, ADGRA2, H2BC5, RASGRF2, SPRED3, UNC5A, SLC6A17, TMEM59L, ATPAF2, ATOSB, GPR83, SOX9, GCHFR, IL10RB, ACSF2, HBEGF, SLC16A6, STARD10, PKNOX2, ATP2B3, MYCL, CELF2, CYP4V2, NOTCH1, MAN1C1, PDE4D, PDSS2, NRXN1, HTR3A, LRRC23, RAB36, SYT13, METAP1D, HEYL, CD9, UBE2QL1, SPATA7, GTF2IRD2, ACTA2, OPTN, SLC48A1, DKK3, TSPAN15, CEMIP, ARID3A, TP53I3, DDC, CRTC1, CNGA3, PTPRM, ADCY7, C14orf132, SHC1, B4GAT1, SCUBE3, FAIM2, MYO6, FAM47E, SORL1, DISC1, AHNAK, ENPP2, HS1BP3, NRBP2, KCNH2, RIMS3, SMIM14, SLC43A2, KLHDC8B, RELN, NEBL, BBS2, CPEB3, PLEKHG1, PLEKHA2, ELL2, ACBD7, GALNS, MOB3C, ALDOC, ATG10, ULBP2, FAM227B, SMKR1, S100PBP, GPX3, PTPRN2, MDGA1, MARK4, CYP2U1, MN1, TNRC6C, HARBI1, HTRA1, SHISA7, HYKK, DPF3, REEP1, RCBTB2, KLHDC8A, TTPAL, ITSN2, ATP1B2, CEP19, MRS2, AK9, SNED1, LMNA, RAB11FIP1, CCNA1, TIPE1, KCNMA1, CYB5R1, MAPT, PLCH2, EFHD1, MAPRE3, CRYL1, AIF1L, NIPAL2, CRHR1, CDKN1C, GPR162, SCD5, ANK1, PLEKHH1, DBX2, AQP3, HOMEZ, CTSO, FOXO1, PLCL1, RRM2B, SH3RF3, KIRREL2, RGS3, ISLR2, GLRX, TTYH2, MCAM, DLX3, TSPAN17, ATP8A2, TMEM8B, DOK4, KCTD21, UBR1, STRA6, COX20, CNN2, NFATC1, GFPT2, AMACR, SLC66A3, QPRT, CORO2A, ATOSA, RARB, SPRY4, SRGAP3, NRIP3, TBX2, ADCYAP1R1, KCNB2, UBE2H, GAA, CYGB, CSKMT, NUDT6, NACC2, OSTF1, SMOC2, MPZ, IFFO2, TTC9, KLHL36, JCAD, FZD5, ALDH5A1, SUOX, CUL9, CIB2, TBX4, FLOT2, SERINC5, HTR6, RFTN1, TMEM120B, GPC3, OCRL, NEDD4, LAMC1, LRP10, MYORG, ELMO1, CPVL, LYST, PCDHGB7, MYRF, DTWD2, ARFGAP3, SHLD1, CLXN, CRABP2, CDHR1, EMID1, CELF6, OGDHL, JAG1, RIMKLA, COBLL1, CD163L1, ARHGEF28, NAV1, PPM1M, MAOA, HSD17B6, SLC24A1, YPEL3, CPM, LRRC55, SGIP1, THSD7A, TMX4, DRGX, FAM228B, GMPR, NPPA, KAT2B, TNS1, HAGH, NDRG1, SPOCK2, SMIM20, SLIT1, MMP2, MTHFR, TMEM151B, IGF2, ADGRG6, ST3GAL3, SOX7, JUP, SYTL2, LOXL1, CNR1, SLC17A7, GPR37, GPR153, VPS28, ECE1, OSMR, TMEM254, LRP1, STAC2, PAPSS2, RAB11FIP4, MRPL40, VAT1L, BMF, SLC24A3, YPEL1, SLC2A12, FAM174B, CAPN5, NMRK1, LAMA4, PLOD1, GNS, ADAMTS2, KCNJ12, HNMT, PTGFR, RFESD, DEPTOR, AGA, SAMD12, ASIC1, ADD3, IL11RA, EML6, ANO4, WFIKKN2, NYNRIN, GNB5, TSPAN18, SYNGR4, MAMDC2, ACSL6, MAN1B1, TIGD6, JAKMIP3, SPATA20, SCN3A, ZNF792, GTF2IRD2B, SESN3, ZNF540, CHRM1, ZMAT4, RGS5, CDH10, ACVR1, STARD5, ETV1, MACROD2, COL1A1, HINT2, LRRC3, EPHB3, KIAA1671, SMPD1, SPOCK1, ATP2A3, CACNA1D, DLX4, KLHL32, WDR31, HMGCL, PTGES3L, ATP2B2, AQP11, TEP1, PODXL, GOLGA7B, CLTCL1, ABCD2, ZNF365, CRAT, PDE9A, SYT11, TECPR2, LRRN3, B3GALT1, CDKL2, CPT2, SERP2, TOB1, DTX3L, OTUD7A, NISCH, PAFAH2, MAD2L2, LRRTM2, FSTL5, PLXNA1, ZNF33B, ITM2C, DMTN, HEATR5A, ADARB1, FAM229B, EYS, CNGB1, BCDIN3D, LHX4, H2AC25, KAZN, C4orf33, HMOX1, CRABP1, BTBD9, NIPAL3, TMEM14A, NAP1L5, GATA2, COG6, SGSH, F8, EML2, PARP8, RASSF4, CHST15, CERKL, GABRG3, TTBK1, KSR1, PPP2R5B, AKAP6, PLCD3, STUM, OPRD1, MSX2, CACNG5, PPM1H, NCAN, KCNC4, CCDC3, LRRC8D, RET, CAMK2N1, MEGF8, PRIMA1, FAM167A, SLC26A11, SLC35A5, PAN2, RIGI, RAB6B, KRABD2, RIN2, ABHD14A, MKNK1, SLIT3, TCTA, BDKRB2, SNAP91, ETV5, CLSTN3, CD302, AFG1L, SFXN3, MFGE8, FBXL17, APH1B, STON2, VSTM2B, DMAC2L, FRRS1L, AKR1C2, SDK2, ASIC4, RXRG, CTNNBIP1, TP53INP2, APBB3, RSPH3, RPH3A, LZTS3, PCK2, SELENON, TTLL3, COL5A1, BNC2, NPTXR, CHTF8, RBM24, DENND2A, FAM161B, MAFB, ADCY5, DENND5B, ZNF396, DISP1, ZNF641, GM2A, DAG1, DNAJB2, PCYOX1L, PIK3R2, FRMD5, RAB3B, TOLLIP, FBN1, RHBDL3, DUSP26, FAM114A1, TMEM150C, CADM1, PPP2R2C, LACC1, SMOC1, HIVEP3, TDRKH, FAM222A, MBD5, SLC24A2, TMUB2, SHROOM3, STX1A, FGF11, LRRC10B, CFLAR, SH3BGRL3, KATNAL2, PTGES3L-AARSD1, TPM1, FCGRT, TMEM116, PDGFRB, BBS12, CHST8, ZNF429, PBXIP1, TMEM63C, OLFML3, CXXC4, THRB, DUSP3, GALNT14, LDLRAD4, PLXNA4, MYZAP, STX17, DHRS4, ALK, TMEM117, ENTPD5, TOM1L2, FAM120C, YPEL5, TGFB3, MAP2K6, ZFYVE1, STRADB, AK7, TRIM68, VSTM4, TMEM38A, RHOU, NICN1, NUTM2D, SEZ6, SPACA9, MAPK10, CHRNA1, USP2, ZNF385A, SHTN1, EGFR, S100A6, MEAK7, ATP1A3, NFASC, LTBP2, FAM163A, CLIP3, MYO1D, IFI6, FIG4, FAM13C, IGIP, KIAA1614, STOX1, LONRF2, KANK4, NOPCHAP1, DPP6, CREG1, LMCD1, SYT17, RAB3D, CFAP61, DRC3, SUSD6, STK10, HIF3A, H1-0, LPCAT2, GNAZ, ARHGEF17, ASTN2, DUS4L-BCAP29, PXMP4, CRELD1, TENM2, GGCX, GSG1L, TIMP3, PCYOX1, SHROOM2, PLCXD2, RALGPS1, POU2F2, SLC2A11, SYNDIG1, SNPH, C2orf72, PPP1R17, PIGP, RPS6KL1, ZFYVE19, RWDD2A, RHOC, DACT3, EPHX2, FNDC5, CTNND2, C6orf89, ARAP1, IL11, EPHA2, ZSWIM5, MIMS2, STIM1, THBS4, SMTNL2, ARHGAP26, AHNAK2, ULBP3, PCDHA8, PCBP4, IQSEC3, APLF, MIGA1, ELFN1, NQO1, ALPK2, DOC2B, H4C15, TENM4, ACYP2, IQSEC1, CYTH3, ABAT, CCBE1, XRN1, NPC2, ITGA3, ITGA9, KIAA0513, INKA2, UHMK1, TVP23C-CDRT4, RBPMS2, COTL1, SYNE3, NT5DC1, LMLN, FGGY, AFF4, GPLD1, ENO3, IFI27L2, EEF1A2, RBFOX3, PGPEP1, CDKL3, ADCY1, RETREG1, CNTN2, LPP, ZDHHC24, ARHGAP29, XYLT1, PTP4A3, DHRS12, CALCOCO1, EDNRA, TSLP, NOL4L, MYO5A, KLRG1, COQ10B, CTNNA2, RFX5, SYNPO, PRICKLE2, ARHGAP18, TSC22D3, FMN1, CARMIL1, ABHD15, CABP7, ZSWIM8, KCNB1, SEZ6L2, MAP6, SEMA3G, ANXA4, AMIGO1, ERCC6, MPPE1, DENND2C, PLPPR2, SIAE, CPE, STEAP3, CSRNP1, RAB3IP, COL6A1, ADAMTS4, KCNK6, SIDT2, ZC3H6, SEPTIN4, BTN3A2, SLC25A45, IL17RA, MYO18A, PARP9, UBL3, ROR2, THAP2, DDR1, PRPH, GRIK3, RALB, ERMP1, GRAMD1B, NCOA1, SYNGR1, STN1, SPEF2, SPATA31H1, MYOG, ARHGEF3, MMP15
